Paper: PMC6553938
Source: Rummagene, which extracts columns of genes from supplementary tables. Genes are given as human symbols even where the study used another organism, and not in the table's order.

Column: 142681_1_supp_305435_p7x73g.xlsx-Glycation_KSites-Gene_names
Caption: Glycation modification in plasma
Genes (120): A2M ABCA1 ABCC4 AGMAT AKAP9 ALB ALKBH5 AMOTL1 AP1S2 APOA1 APOA2 APOB ARMH3 B4GALT3 BAZ2A C3 C4BPA C6 C8A C8B CACFD1 CARMIL1 CCDC59 CCDC83 CCDC9B CDH5 CFAP91 CMKLR1 CP CRNKL1 CYP26B1 DDX50 EDA ETFA EXOSC4 EXPH5 FAM184A FAM234B FARSB FBLN1 FGA FGB FGG FHOD1 FRMPD3 GADL1 GANAB GC GNA12 GPR152 HBA1 HDLBP HECW2 HNRNPH2 HP HPX ITGAD ITIH2 KHNYN KIF21A KIF22 KNG1 KRABD5 KRT1 KRT10 LAMA1 LOXHD1 LRP8 LUC7L MMAB MMP16 MYO15A MYO5B NCKIPSD NFE2 NIM1K NSUN2 PCDHA12 PCDHA13 PHLDA2 PLAAT2 PNLIPRP1 PPEF2 PPFIA3 PRC1 PRDM11 PRP4K PUS10 PYHIN1 RAB12 RBM19 RBM41 RLIM RPTOR S100A3 SDR9C7 SERPINA1 SIGLEC16 SLC2A13 SLC35F5 SMAP1 SMPX SMYD2 SPATA31F1 TAMM41 TF TFAP2C THOC5 THUMPD3 TMEM212 TRIL TTF2 TTN USP6NL VCP VWA7 XPOT ZIC4 ZNF287 ZNF296

Column: 142681_1_supp_305435_p7x73g.xlsx-Side_loc_0_75-Gene_names
Caption: Glycation modification in plasma
Genes (10): ALB C3 FANCI HPX IFT54 MMAB PCGF1 PRDM5 RPAIN TF
